Paper: PMC10903340
Gene lists read by software from the paper's tables and supplementary files (Rummagene). Names were converted to human gene symbols, whatever the organism studied; row order is not kept.

Column: peerj-12-17044-s001.xlsx-Sheet1-gene
Genes (159): AIFM1, ALOX15, BAX, BCL2, BID, BIRC2, BIRC3, CAMK2A, CAMK2B, CAMK2D, CAMK2G, CAPN1, CAPN2, CASP1, CASP8, CFLAR, CHMP1A, CHMP1B, CHMP2A, CHMP2B, CHMP3, CHMP4A, CHMP4B, CHMP4C, CHMP5, CHMP6, CHMP7, CYBB, CYLD, DNM1L, EIF2AK2, FADD, FAF1, FAS, FASLG, FTH1, FTL, GLUD1, GLUD2, GLUL, H2AB1, H2AB2, H2AB3, H2AC1, H2AC11, H2AC12, H2AC13, H2AC14, H2AC15, H2AC16, H2AC17, H2AC18, H2AC19, H2AC20, H2AC21, H2AC25, H2AC4, H2AC6, H2AC7, H2AC8, H2AJ, H2AX, H2AZ1, H2AZ2, HMGB1, HSP90AA1, HSP90AB1, IFNA1, IFNA10, IFNA13, IFNA14, IFNA16, IFNA17, IFNA2, IFNA21, IFNA4, IFNA5, IFNA6, IFNA7, IFNA8, IFNAR1, IFNAR2, IFNB1, IFNG, IFNGR1, IFNGR2, IL1A, IL1B, IL33, IRF9, JAK1, JAK2, JAK3, JMJD7-PLA2G4B, MACROH2A1, MACROH2A2, MAPK10, MAPK8, MAPK9, MLKL, NLRP3, PARP1, PGAM5, PLA2G4A, PLA2G4B, PLA2G4C, PLA2G4D, PLA2G4E, PLA2G4F, PPIA, PPID, PYCARD, PYGB, PYGL, PYGM, RBCK1, RIPK1, RIPK3, RNF103-CHMP3, RNF31, SHARPIN, SLC25A31, SLC25A4, SLC25A5, SLC25A6, SMPD1, SPATA2, SPATA2L, SQSTM1, STAT1, STAT2, STAT3, STAT4, STAT5A, STAT5B, STAT6, TICAM1, TICAM2, TLR3, TLR4, TNF, TNFAIP3, TNFRSF10A, TNFRSF10B, TNFRSF1A, TNFSF10, TRADD, TRAF2, TRAF5, TRPM7, TYK2, USP21, VDAC1, VDAC2, VDAC3, VPS4A, VPS4B, XIAP, ZBP1

Column: peerj-12-17044-s003.xlsx-6_HUB_GENES-Gene_Symbol
Genes (6): IL1B, NLRP3, TLR4, TNF, TNFAIP3, TRAF5

Column: peerj-12-17044-s005.docx-0-mRNA
Genes (7): GAPDH, IL1B, NLRP3, TLR4, TNF, TNFAIP3, TRAF5
